Paper: PMC9363427 (part 2 of 2)
Source: Rummagene, which extracts columns of genes from supplementary tables. Genes are given as human symbols even where the study used another organism, and not in the table's order.

Column: 41467_2022_32472_MOESM5_ESM.xlsx-Sheet1-Supplementary_Data_2_Differentially_expressed_genes_after_SNIP1_knockdown_in_786-O_cells
Caption: 786-O cells with and without SNIP1 knockdown. In total, we identified a total of 8**2**  Supplementary Data 2
Genes (820): ZDHHC14, CNTN6, SH2D4A, CLDN4, ID4, RRBP1, KRT80, HLF, TNS3, PRSS12, CBLB, LOC102724428, SLC26A6, MAP3K7CL, OSBPL1A, STYK1, MMP2, CYP1A1, PLXDC2, PRUNE2, ICAM5, ATP8A1, CDC25B, SVIP, EHD3, RHOB, AIF1L, FAM117A, SERPINA1, SLC12A7, SUN2, DUSP5, CAMK2N2, TMEM145, NEO1, MATN2, MAL2, TRAF5, EGLN3, BRCA2, DDIT3, LMLN, SLC18B1, MAF, ADGRL1, KCNJ16, BIK, BNIP3L, SEMA5B, SYPL1, SLPI, PKP2, ATP6V0A4, SPTLC3, CSF1, COL12A1, SPRY4, TLCD4, PIK3CD, NEXN, C2CD4C, SCD, RHPN1, RMND5A, RAPGEF3, ILDR2, MCAM, RRAGB, ANKRD36, GLDC, MYOM3, TPR, TEAD2, PAQR8, EFNB2, SNCG, SOWAHD, SLC30A1, ZMAT3, NPTXR, FBN1, MMP15, GJA1, SLC2A13, TOX, C1GALT1, AGPAT5, NMU, MARVELD1, MCOLN3, NDRG4, TAPBP, FAM20C, ADGRA2, PHLDA2, PEAR1, SLC37A2, IFI6, KCNK3, PODXL2, NCOR2, DCHS1, SPACA9, TNRC18, CCL20, NTNG2, ACKR3, TMEM273, SEMA3B, CHRDL1, AKAP12, HEG1, IRF7, DYNLL2, SPNS2, KCNJ8, VAV3, LEPROT, AKT3, L3MBTL4, NEDD4, GOLGA4, SYCP2, RASL11A, PLPPR2, VCAM1, FHL1, LYST, KCNK6, P3H1, CPLX1, CCDC181, DOP1B, ID3, MAP2K7, NXPH4, ALDH2, CDHR1, SCD5, EEA1, GALNT9, SMPD1, C1QL3, ANXA8L1, HTRA1, SYT11, PTPRU, CRISPLD2, SCARA3, FOXA2, KCP, NEURL3, XAF1, GXYLT1, PIGZ, EDN1, PLEK2, ATRX, EREG, CX3CL1, RIN1, ELFN1, CCDC134, LCN2, ITGA1, NAP1L5, ISM1, TBC1D17, ALG9, ISOC1, LURAP1L, WASF3, PDGFD, CELSR2, CCDC69, PARP9, CENPE, ANPEP, ZCCHC24, CEP126, ACBD4, HAVCR2, GRIN2B, RNF144A, EPSTI1, DZIP1, SLC16A10, OR5V1, ADGRG1, SOD3, CTSW, KITLG, UNC5B, VASN, EPHB1, AKAP5, SCARB2, KCNH2, TNFRSF21, CLDN3, IRF5, FAM110A, STX12, LANCL2, C1QL4, SETBP1, ABCC2, MKNK2, NRGN, IFI44, GPX3, MGAT4A, GMCL1, MARCHF9, ABCA3, SOX13, IFIT1, APCDD1L, EFNB1, HCN2, MMP16, MMGT1, ADGRB3, PCDHGC3, TLR4, SH3BP1, PSME3, GUCY1A2, SEMA3A, NID2, BCAN, EDN2, CCRL2, NUP210, RARRES2, MT1X, MACROD1, HLX, BCL9L, ABCC6, AKR1B10, AGPAT3, BCL7B, CMKLR2, TENM2, NRXN3, VWA1, NSUN5, PHF10, TSPAN12, ARFGEF3, FGB, SSBP3, DPYD, DGKG, KATNAL1, ZNF341, UPK1B, RASSF2, RHEX, UNC13C, PROSER2, CD34, SHISA9, SPINT2, MAP7D2, AHDC1, PURB, PLEKHA7, HOXA3, CEACAM19, CCDC74B, GAB2, SAMD12, CYRIA, PGCKA1, SEMA6D, KIF20B, XXYLT1, DACT1, VNN1, ABLIM1, PCDH10, ZFYVE28, PNMA2, SHOC1, ADCY9, C6orf58, PTCH1, FNIP2, SS18, PPM1H, GNPDA1, SMPDL3B, SCG5, DOCK11, C13orf46, GRIK2, KLHL14, INPP4B, SCART1, H2BC12, CDH17, STC1, PTPRS, SYT13, ST6GALNAC3, PADI1, PTGES, RPS6KL1, REC8, DCLK1, ATXN10, CXCL14, ALDH5A1, BTBD8, DENND1C, ZNF66, CYTL1, DENND3, CCL5, ID1, SULT1A1, UNC13D, COL6A2, MMP17, FSCN1, GPRC5A, CPOX, SORCS2, ARRDC4, PRMT2IP, POMK, TGOLN2, HECW2, MINAR1, MAOB, SRRM3, SDCBP, PRDM11, GSAP, NFIA, HABP2, COL11A2, ZNF517, OGDHL, CHUK, GLI3, CCDC88A, TRIM3, RIGI, IL7R, RBFOX3, SAMD9, PLS1, DTX4, SLC9A6, NRP1, WSCD1, IL1R1, PLAGL2, RBM47, TGFBR2, KIAA0040, PTX3, BAHCC1, NHERF2, GFPT2, GPR132, ADAMTS5, CYP2U1, IL21R, OAS1, GCC2, HSD3B7, ABT1, HIP1R, ANKRD1, HIVEP3, UGT1A8, ALOX5AP, CXCL1, RSAD2, NPC1L1, CAMSAP3, LAPTM5, KYNU, BMAL2, RNF128, OAS2, PICK1, BGN, LRRC20, CFAP69, PLPP3, ENPP5, MMP24, MPP2, SLC16A3, SRGN, OASL, INPP1, TEX15, VASH1, TNFAIP6, PEX1, DOK7, PCSK5, FAM43A, BLACAT1, CFH, NATD1, PGF, PORCN, TRIP11, VWA2, F3, TSPAN18, CPA4, ZMAT1, PPM1L, AP5Z1, PPP1R3C, ST6GAL1, TCN2, DTX2, PRSS23, ACTBL2, SLC8A1, RAB26, GPN1, IFIH1, GPR160, LRIG1, ADAP2, CREBL2, DDA1, MYEF2, TMEM154, WNT5A, DYNLRB1, BMP2, CXADR, TNFRSF9, EGR1, FZD8, MOK, GPRC5C, NEURL1B, USP18, DSP, MFSD6, GBP4, FIBCD1, FAM169A, ADAM12, NR2F1, NECTIN1, RASSF5, TBL1X, RASD2, GOLGB1, CLDN2, GSTM3, H2AJ, MMP7, PXDN, WDR72, PIK3AP1, FNDC3A, VPS50, IRAK2, NDRG2, GTF2H3, ACTR3B, HSD11B1, KRT18, LAMA5, HOOK1, ZNF185, EEF1A2, ACCS, SAMD5, BICDL1, RASGRP1, NRARP, ACACB, NID1, CMPK2, GPC4, PTCHD4, ZNF655, ICA1, DBNDD1, TGM2, FAT4, BLVRA, PDCD1LG2, COL5A2, TLCD3A, ANKRD36C, DIXDC1, FN1, HIC1, CDS1, GLT8D2, ZNF358, CDH6, CCDC120, LRCH2, LSR, MAB21L3, CCDC18, ARHGAP27, SH3BGRL2, KIAA1671, SLC26A9, ATP5PB, GDPD1, PAG1, LUM, COL8A1, MYLIP, PTPN9, SPC24, CADM4, GLMP, GSTK1, HECW1, ULBP2, ITGB8, MN1, B3GALNT2, ITGB3, ALPK3, CAPN5, SHROOM3, PLAAT3, ANKRD13A, DLX4, ABCC9, LRFN3, DRC10, PDP2, WNT7B, CREB5, EFHD1, NR1H4, SEMA6B, KCNAB1, TTLL10, MR1, N4BP3, PSG1, SLIT2, LGALS3BP, GNG2, KY, ARVCF, PLEK, FOXP2, MSC, AMH, GULP1, SOX9, PSD2, BOD1L1, HELZ2, CLGN, SEL1L3, PTGER2, MYO5B, NUDT19, ANKRD12, TMEM169, VMA12, NEMP2, SYNE2, ZDHHC11, FAS, TUBA1A, DOCK4, NALF1, ANTXR1, FTO, DENND2B, ARID3A, STAP2, CAPN6, NPIPA7, VEPH1, RAB38, RASEF, SHISA2, GAREM1, RAP1GAP, RRP1B, IFITM3, F11R, ITIH2, SH2D5, CNN1, ADARB1, ACTR3C, CABLES2, RAB6B, FHDC1, FYN, FAM107B, PODXL, PEX5L, TRPC4, PLEKHA4, B4GALT4, GPHRA, HES1, TMEM63C, PICALM, RESF1, CYFIP2, H4C9, C5orf24, PIP5K1C, FRMD4A, DUSP16, PTPRR, IGFBP3, PPP1R14C, PLD6, FURIN, OR10H1, SPMIP4, COL1A1, KCNN3, SELENON, CDC14C, EXOC6, ADPRH, MX2, MSMO1, COL6A1, ANXA3, ZDHHC4, OAS3, COL6A3, COXFA4L3, GAA, EPHA6, GMPR, ATP5MJ, GALNT12, ANAPC13, OR2H1, CALD1, H2BC5, ISG15, MED19, FABP6, UBASH3B, CDKL5, SLC15A4, ATRNL1, ZNF620, FAM110B, SORT1, CPE, CEP290, PAQR6, HHAT, TLCD1, IL1R2, RALGPS2, SNIP1, HMGA1, KRIT1, PGGHG, ARTN, ROBO1, IGFBP1, DMBX1, PRKAR1B, ATF6, BEST3, CDH4, SKIDA1, EFEMP1, SORBS1, CARD9, AJAP1, FRMD5, LRFN1, SLC1A3, SYNGR2, SLC48A1, HSD17B10, CACNA2D1, CRABP2, EIF3C, BHLHE41, CTXN1, SLC44A3, KLHDC3, PRKAA2, CARD6, F2RL2, VTI1B, GRN, NUP35, DYNC1I1, TMT1B, ADAMTSL4, DYSF, LRRC61, FAM222A, FBXO33, FAM13A, TSPAN6, PPP1R3F, EML1, TCEA2, SLC16A12, VSIR, SPAST, DHRS3, RAB31, TGFBI, PLCB4, CENPF, SLC6A12, ATP9A, PRKAR2A, ASPM, THAP5, ADSL, YWHAG, ADAMTSL3, RIMS2, NUP155, B3GNT5, CRIP2, EVI5L, SP8, CYSTM1, SFRP2, UNC5A, NPPB, ZNF12, TNS1, ITIH5, GRB14, PSG5, BCL9, FAT2, NDN, CDH13, CYP2E1, NACAD, IFITM1, LOC102724560, ERO1A, ARHGAP28, SDC2, TPK1, SHC3, CAMK1G, IL18BP, JAG1, OSTF1, GUCY1B1, SLCO2B1, FAM120C, TMEM144, CUL4B, TMEM170B, DENND2A, SLC22A17, SNAI1, EPN2, OR12D2, S1PR3, NTM, TRIB3, GRHL1, ENO2, SUMF1, BCL2L15, EIF5A2, CHSY3, SLC16A2, SFN, DRAM1, F2R, CYTIP, PTGFR, VSIG10L, LIX1L, BCL3, HDAC9, SNTB1, KIF13B, IFI44L, VAMP7, RAB15, F2RL1, CRB3, ADGRF4, FSBP, TFCP2L1, CTTNBP2, MIF4GD, FKBP14, LTBP2, PLXNA2, CA13, UAP1L1, REPS2, ANXA8, PAPLN, MAP7, ACOT2

Column: 41467_2022_32472_MOESM5_ESM.xlsx-Sheet1-Unnamed_1
Caption: 786-O cells with and without SNIP1 knockdown. In total, we identified a total of 8**2**  Supplementary Data 2
Genes (819): GLMP, TEAD2, RHPN1, MN1, DLX4, AMH, CPE, LYST, PICALM, FTO, LUM, SUMF1, SCART1, NPIPA7, DTX2, IL18BP, ALG9, MSMO1, BMAL2, SOD3, CRIP2, NEDD4, REPS2, ADPRH, NECTIN1, ADGRF4, FSCN1, BLVRA, HDAC9, NEMP2, PRKAA2, SYCP2, ADAMTSL4, KRT80, PRSS23, LGALS3BP, ANXA3, RSAD2, TMEM273, PNMA2, SLPI, TRIB3, DENND2B, ARVCF, AKR1B10, PGCKA1, SETBP1, ISOC1, BRCA2, EGR1, TCEA2, SSBP3, AHDC1, PLAAT3, GRHL1, UNC5B, OSBPL1A, MATN2, NTNG2, FAM107B, TSPAN12, FRMD5, MMP16, SOWAHD, EPHA6, CAPN6, TENM2, LRCH2, SPINT2, NTM, CDHR1, BMP2, PXDN, MAB21L3, NUP155, CDKL5, HHAT, NID2, RAB38, P3H1, FAT4, TCN2, BCL9L, EPN2, C5orf24, COL1A1, ADGRG1, TMEM144, ITGB3, COL6A1, SHROOM3, PSG1, ATXN10, ENO2, HOXA3, TMT1B, MT1X, MMGT1, BEST3, TLCD1, DTX4, MACROD1, CREB5, CTSW, FAM110B, KRIT1, SCD5, AGPAT3, DYSF, ARRDC4, ANKRD36C, FNIP2, RBM47, L3MBTL4, DACT1, PPM1H, PTPRU, MMP7, NFIA, PEX1, GALNT12, CREBL2, KLHL14, DENND3, RASD2, STC1, ABCA3, ACTR3C, AKT3, STX12, PTX3, DZIP1, CEACAM19, PLEK, CFH, RNF128, SPMIP4, PEAR1, PLEKHA7, ASPM, IFIT1, TBC1D17, HAVCR2, MOK, TRIM3, IFI6, PORCN, UNC5A, IFI44L, CEP290, H4C9, SYNE2, SCG5, VPS50, LMLN, SLC15A4, DENND2A, C1QL4, FAM120C, RBFOX3, RPS6KL1, EFEMP1, TMEM154, PLAGL2, PTGFR, TNFRSF9, SEMA6B, PEX5L, ALDH5A1, IRAK2, SFN, MCOLN3, MAP2K7, CCRL2, FHDC1, FOXP2, CDC25B, CHUK, NUP210, NDRG4, CTXN1, ICAM5, USP18, OAS3, ANPEP, ARTN, ADAP2, CPLX1, SHISA2, CCDC120, ADAMTS5, MED19, PRKAR1B, ROBO1, CDS1, CELSR2, FAM222A, PIK3CD, MIF4GD, FKBP14, SNIP1, AKAP12, SELENON, ADGRA2, SLIT2, FZD8, CDH13, ZNF341, ID3, SCARA3, BTBD8, SLC26A9, OGDHL, PODXL, C6orf58, CCDC74B, TMEM145, CSF1, NHERF2, PRDM11, OAS2, CXCL14, ACCS, ITGB8, SYNGR2, FAM117A, H2BC12, RAB26, TOX, TNFRSF21, NUDT19, PODXL2, ZDHHC4, OR5V1, GPRC5A, MCAM, H2BC5, GSTK1, TEX15, PGF, VMA12, NEO1, MAOB, SEMA3A, PDP2, INPP4B, REC8, TTLL10, CDH6, GUCY1A2, EPSTI1, S1PR3, SLCO2B1, DOCK11, CYP2U1, SLC37A2, FAM43A, HIP1R, RAP1GAP, SLC16A2, LRIG1, CLGN, PDGFD, CPOX, MAP3K7CL, PDCD1LG2, CPA4, BCL3, SKIDA1, SVIP, TNRC18, PRKAR2A, ZNF12, NALF1, SERPINA1, MMP2, SPAST, ST6GAL1, CARD9, MX2, DCLK1, CYTIP, GPN1, GOLGA4, RIN1, SMPD1, UNC13D, NACAD, CRB3, DDIT3, GNPDA1, MYLIP, DENND1C, BLACAT1, CHRDL1, KATNAL1, OASL, KCNK6, TLCD3A, GLDC, FAM20C, RAB15, PLXNA2, DOP1B, ZNF185, ACKR3, PPP1R14C, CCL20, WASF3, SLC9A6, ADAM12, TRAF5, HECW1, C2CD4C, EEF1A2, MYEF2, KY, MSC, GMPR, PHLDA2, GMCL1, HSD17B10, DUSP5, SPC24, YWHAG, KCNJ16, CADM4, GALNT9, HCN2, ST6GALNAC3, RALGPS2, OAS1, NUP35, CDC14C, PTGES, IL1R2, SH3BGRL2, CBLB, DMBX1, CLDN2, KITLG, CCDC134, VAV3, TMEM63C, BOD1L1, ANTXR1, ZMAT3, SMPDL3B, BHLHE41, SORT1, CYFIP2, VWA1, UAP1L1, ELFN1, PROSER2, XXYLT1, DUSP16, HIVEP3, C1GALT1, NRARP, GSAP, ARHGAP27, XAF1, CLDN4, GRB14, SPACA9, COXFA4L3, PAPLN, KCP, TNFAIP6, VWA2, ISG15, DYNLRB1, FAT2, BAHCC1, FOXA2, RASSF2, CAPN5, ITIH2, TGOLN2, PSME3, ACTR3B, CDH4, TRPC4, SLC26A6, RAB31, KCNJ8, SORBS1, ARHGAP28, ATRX, ANXA8, F2RL2, THAP5, CAMSAP3, CCDC69, IFITM1, GPC4, PHF10, TPR, RNF144A, DGKG, RAPGEF3, PCDH10, CMKLR2, SLC2A13, TSPAN6, FIBCD1, FAS, EDN2, EGLN3, SS18, FAM110A, VAMP7, GAREM1, SORCS2, ZNF620, CD34, NEXN, KIAA1671, IGFBP3, CFAP69, EHD3, SRRM3, SLC1A3, SLC18B1, COL8A1, SLC44A3, PTCHD4, PURB, LRRC61, IL21R, ZMAT1, CAMK2N2, EREG, VTI1B, LRFN1, CACNA2D1, PPM1L, AP5Z1, ATRNL1, PSG5, GBP4, CCDC88A, GLT8D2, GDPD1, SPNS2, SUN2, NXPH4, ZCCHC24, BCL7B, PRMT2IP, CCL5, UPK1B, FURIN, DDA1, CABLES2, SLC30A1, PLCB4, IRF7, NRGN, SYT13, TUBA1A, SH2D4A, GPX3, KCNAB1, NPC1L1, GPR132, ACOT2, SPTLC3, AKAP5, OR2H1, PLXDC2, TLCD4, BCL9, MFSD6, GNG2, RIMS2, ABCC9, FN1, TSPAN18, SP8, COL11A2, ID4, ABT1, NRXN3, CTTNBP2, WNT5A, BICDL1, BCAN, SAMD5, GJA1, COL6A2, ATP6V0A4, PPP1R3F, AJAP1, MR1, SULT1A1, CMPK2, KYNU, HES1, F2RL1, GAA, ARID3A, OSTF1, FBN1, MGAT4A, FNDC3A, CRABP2, KRT18, HELZ2, CALD1, VASH1, NEURL1B, SFRP2, SAMD12, ALDH2, PIP5K1C, PRUNE2, IGFBP1, RASEF, STAP2, GPR160, MAL2, SDCBP, H2AJ, FAM13A, EDN1, MAP7D2, ZDHHC14, ALOX5AP, F3, RASL11A, CENPF, MARCHF9, GAB2, EFHD1, HLX, KIF20B, CRISPLD2, EML1, NID1, ZFYVE28, SLC16A10, PADI1, CXADR, PLEKHA4, NSUN5, RARRES2, HIC1, CXCL1, CA13, SNTB1, MYO5B, ANKRD12, TGFBI, CCDC18, CNTN6, LTBP2, ARFGEF3, PAG1, TGM2, ITGA1, KLHDC3, ABCC6, GFPT2, RMND5A, SRGN, MMP17, ENPP5, KIAA0040, FSBP, SLC48A1, TAPBP, PTPRS, ZNF517, TBL1X, NPPB, B4GALT4, NAP1L5, PARP9, STYK1, TFCP2L1, C1QL3, PLS1, DCHS1, UNC13C, CYRIA, FABP6, LRRC20, IL1R1, SLC8A1, ANKRD1, ISM1, RASSF5, AGPAT5, DSP, GUCY1B1, RIGI, F11R, POMK, PTCH1, CENPE, GRIK2, CUL4B, NCOR2, FHL1, ULBP2, PIK3AP1, HECW2, SEMA5B, LAMA5, HSD3B7, PTGER2, SHC3, JAG1, EVI5L, MPP2, F2R, TNS1, SEL1L3, MAP7, MKNK2, EFNB1, MINAR1, GCC2, LSR, EIF3C, FAM169A, TGFBR2, DOCK4, MAF, NDRG2, EIF5A2, B3GALNT2, ADSL, DYNLL2, DIXDC1, INPP1, ANXA8L1, COL6A3, PSD2, UGT1A8, TPK1, ANKRD13A, EEA1, DBNDD1, DHRS3, KCNK3, CNN1, LAPTM5, CYSTM1, SAMD9, SYT11, DRAM1, HTRA1, KLHL23, EPHB1, ATP5MJ, BIK, SOX9, VEPH1, IL7R, CAMK1G, ATP8A1, SH2D5, ZDHHC11, ADARB1, RASGRP1, GRN, PPP1R3C, NR1H4, APCDD1L, SNAI1, KCNN3, AIF1L, SNCG, NATD1, DOK7, SHISA9, SH3BP1, FGB, NR2F1, IFIH1, UBASH3B, ANKRD36, PKP2, VSIR, ATF6, ZNF66, ACTBL2, LEPROT, SEMA3B, ATP5PB, HABP2, IFITM3, CCDC181, OR10H1, NRP1, MYOM3, CEP126, ACBD4, WDR72, GPRC5C, GSTM3, PIGZ, HMGA1, BNIP3L, ERO1A, CLDN3, RRBP1, ALPK3, PLPPR2, DPYD, DRC10, ABLIM1, OR12D2, MARVELD1, HSD11B1, IFI44, SOX13, SLC16A12, SPRY4, CYP1A1, CX3CL1, WNT7B, SLC6A12, LANCL2, LURAP1L, NPTXR, GOLGB1, ID1, MMP15, PLEK2, VSIG10L, RHOB, NMU, PCSK5, FRMD4A, COL12A1, LCN2, SYPL1, FYN, RESF1, B3GNT5, PTPN9, ABCC2, CHSY3, HOOK1, SDC2, VNN1, CYP2E1, WSCD1, GTF2H3, CARD6, TRIP11, ILDR2, GXYLT1, ITIH5, VCAM1, RRP1B, ADAMTSL3, VASN, N4BP3, BCL2L15, ADGRB3, C13orf46, ACACB, COL5A2, GULP1, SHOC1, PICK1, RRAGB, PRSS12, CYTL1, RAB6B, PLD6, SEMA6D, NDN, ADCY9, EXOC6, ZNF358, ATP9A, TMEM169, SLC16A3, ZNF655, KCNH2, PAQR6, BGN, ADGRL1, EFNB2, HEG1, NEURL3, TLR4, SLC22A17, IRF5, PAQR8, LIX1L, SCARB2, PTPRR, SCD, KIF13B, RHEX, GLI3, GRIN2B, ICA1, LRFN3, TNS3, PCDHGC3, HLF, MMP24, PGGHG, TMEM170B, SLC12A7, GPHRA, PLPP3, CDH17, DYNC1I1, ANAPC13, FBXO33

Column: 41467_2022_32472_MOESM6_ESM.xlsx-Sheet1-Supplementary_Data_3_Differentially_spliced_genes_upon_DPF3a_overexpression_and_SNIP1_knockdown_in_786-O_cells; 41467_2022_32472_MOESM6_ESM.xlsx-Sheet1-Unnamed_1
Caption: Supplementary Data 3
Genes (24): GRB10, TRIM7, TPM1, CA12, P2RX4, CCDC163, NSL1, PCBP4, DOCK7, STAT6, CACNA2D1, ADGRG6, ZBTB7B, INF2, PPFIBP1, NUMB, DHRS12, CRLS1, ACOT9, PTPRD, TCF12, RAI14, RPAP3, MBTPS1
